Paper: PMC11546192
Source: Rummagene, which extracts columns of genes from supplementary tables. Genes are given as human symbols even where the study used another organism, and not in the table's order.

Column: mmc6.xlsx-Sheet1-Gene
Genes (971): ABCB11 ABTB2 ACER2 ACKR2 ACKR5 ACOT11 ACSBG1 ACSBG2 ACSF3 ACTG2 ADAM28 ADAMTS1 ADAMTS14 ADAMTS2 ADAMTS3 ADAMTS4 ADAMTS6 ADAMTS9 ADCY3 ADGRB2 ADGRG2 ADH1C ADIRF ADORA1 AGBL2 AGR2 AJAP1 AK7 AKAP13 ALB ALDH18A1 ALDOB AMER2 AMOTL2 ANGPTL1 ANKDD1A ANKEF1 ANKRD22 ANKRD6 ANKS4B ANOS1 AP1S3 APCDD1 APCDD1L APLN APLNR APOA1 APOB APOC3 APOLD1 AQP4 ARFGEF3 ARHGAP11B ARHGAP20 ARHGAP32 ARHGAP39 ARHGAP40 ARHGEF26 ARHGEF28 ARL2BP ARRDC1 ARSH ARSK ARX ASB11 ASB2 ASCC1 ASIC4 ASNS ASPA ASPNAT ASS1 ATOH8 ATP13A4 ATP13A5 ATP2B2 ATP6V0A4 ATP6V0D2 ATP8A2 ATP8B3 AVPR1A B3GALT9 B3GNT4 BAMBI BARD1 BARX2 BCAR3 BDKRB1 BMP3 BPIFB3 BPIFB6 BSND BTD BTN1A1 C11orf24 C1QTNF3 C1QTNF8 C2CD4A C5AR1 CA2 CA8 CACHD1 CACNA1G CACNG5 CADM1 CADM2 CALB1 CAPSL CBARP CBLN1 CBX5 CCDC149 CCDC170 CCDC18 CCDC39 CCDC78 CCN1 CCN2 CCNJL CDCA2 CDCA7 CDCP2 CDH1 CDH3 CDH8 CDK15 CDKL1 CDKL5 CDS1 CDX4 CEBPD CENPH CENPI CEP76 CEP85L CETP CFAP126 CFAP161 CFAP20DC CFAP300 CFAP43 CFAP57 CFAP61 CFAP65 CFD CFI CGN CHAC1 CHCHD10 CHORDC1 CHRDL2 CHRNA4 CHRNA7 CHST1 CHST11 CHST9 CILP CILP2 CLCN2 CLDN1 CLDN10 CLDN23 CLDN3 CLGN CLIC6 CLMN CLRN1 CLVS1 CMPK2 CNTFR CNTLN CNTN4 COA4 COCH COL17A1 COL18A1 COL20A1 COL8A2 COMT COTL1 CPAMD8 CPN1 CPNE9 CPT1A CPXM2 CRABP1 CRB2 CREB3L2 CRHBP CRIP1 CRLF1 CRYBB1 CRYBG2 CSF3R CSGALNACT1 CSMD1 CSRNP1 CSRP2 CTBS CTHRC1 CTNND2 CXCR4 CYBC1 CYP24A1 CYP2C18 CYP3A5 CYSLTR1 CYSLTR2 DACH1 DACT2 DAW1 DAZL DCDC2 DDIT4 DDX60 DENND2D DGKH DGKI DHCR24 DIPK1B DLEC1 DLGAP5 DLX5 DLX6 DMRT1 DMRT2 DMRTB1 DNAAF2 DNAH10 DNAH3 DNAH5 DNAH7 DNAI2 DNAJB13 DNAJB5 DOC2B DOCK5 DOK5 DOK6 DPP10 DRC1 DRC2 DRC7 DSCAM DSG2 DSP DTHD1 DTWD1 DUSP29 DUSP8 DYDC2 DYNC1I1 DYNLT4 DYRK2 DZANK1 E2F7 EDA2R EDARADD EDIL3 EDN1 EFHC1 EGR1 EHF ELAPOR1 ELAPOR2 ELF3 ELOVL1 EMB EMILIN2 EMILIN3 EML5 ENAH ENKUR ENPEP ENTPD2 ENTPD7 EPB41L4A EPB41L4B EPCAM EPHA1 EPHX3 EPPK1 EPS8L3 EPSTI1 ERBB3 ERG ESM1 ESRP1 ESRP2 EZR F2RL3 F3 F5 FABP1 FAIM2 FAM110A FAM124B FAM149A FAM184A FAM185A FAM81B FANCA FBN1 FBXO32 FCHO2 FER1L6 FGB FGF1 FGF4 FGFBP1 FGFR2 FGFR3 FHIP1A FHL2 FIBIN FIGNL1 FIGNL2 FKBP14 FKBP5 FLAD1 FN3K FNIP1 FNIP2 FOLR1 FOS FOXA2 FOXD2 FOXG1 FOXJ1 FOXL2 FOXO1 FREM1 FRMD1 FRMPD2 FSCN1 FST FSTL4 FUT9 G6PC1 GABRD GABRP GADD45B GALC GALNT10 GALNT13 GALNT15 GART GATA2 GCG GCLC GCNT7 GDAP1L1 GEM GFRA2 GIPC3 GJA8 GJA9 GKN2 GLIPR1 GLIPR2 GLIS1 GLRX GLUL GMNC GNAO1 GNG2 GNGT2 GOLPH3L GPC5 GPR20 GPR75 GPRIN2 GRB14 GRB7 GREB1L GREM1 GREM2 GRIK4 GRIN2C GSC GSTA4 GSTK1 GSTT1 GSTZ1 GTSE1 H3C10 HABP2 HCK HEG1 HELZ2 HEMK1 HES1 HIC2 HKDC1 HMCN1 HNF1B HNF4G HNMT HOXB9 HPX HS3ST3B1 HSD11B2 HSD17B12 HSD17B7 HSPA2 HSPA4L HSPA5 HSPA8 HSPB9 HSPH1 HTR1B HTR4 HTRA1 IBSP ICA1 ID1 ID2 ID3 IFI6 IFIH1 IFIT5 IFT52 IFT56 IFT57 IKZF2 IL18 IL1R1 IL1RAP IL33R IMMP2L INSIG1 ISLR2 ISM1 ITGA11 ITGB4 ITM2C ITPK1 ITPR2 JHY JMJD6 KANK4 KCNA2 KCND3 KCNG3 KCNJ16 KCNJ4 KCNK5 KCNK9 KCNMB2 KCNN2 KCTD17 KCTD20 KCTD4 KIAA0408 KIF11 KIF24 KIF3C KIF6 KIZ KL KLF11 KLF2 KLF4 KLF5 KLF7 KLHDC8B KLHL24 KLHL38 KRT18 KRT23 KRT24 KRT40 KRT7 KRT75 L3HYPDH LACTBL1 LAD1 LAMA1 LAMP3 LAP3 LAT2 LCA5L LCAT LECT2 LEUTX LGALS2 LGALS3 LGR5 LIMK2 LMCD1 LMNB1 LNPEP LPAR2 LPAR3 LPAR4 LPIN1 LRFN5 LRRC1 LRRC23 LRRC3C LRRC55 LRRC56 LSS LXN LY96 LYN LYVE1 LZTFL1 LZTS1 LZTS3 MAB21L2 MAB21L3 MAD2L1 MAD2L1BP MALL MANEAL MAP1A MAP2 MAP3K15 MAP3K4 MAP3K8 MAP4K1 MAP7 MAP7D2 MARCO MASTL MB MBNL3 MBOAT1 MC5R MCAM MCC MCEE MCF2L2 MCL1 MCM9 MCUB MDH1B MEAK7 MEGF11 MEIS2 MEPE MFSD2A MGAT5B MICAL2 MINDY4 MINPP1 MIOX MKNK1 MKX MLLT11 MLPH MME MMP1 MMP13 MMP7 MMRN1 MORN3 MPP1 MPP4 MPZL3 MRC1 MSX2 MTHFD2 MTTP MX1 MXRA5 MYBPHL MYC MYH11 MYLK MYO15A MYO1A MYO5C MYO7A MYO7B MYOC MYOG MYRIP NALF2 NCF2 NDRG4 NEDD9 NEK10 NEK5 NELL2 NETO2 NFKBIA NFKBIZ NHERF1 NHS NHSL1 NINJ1 NIPAL2 NKX3-2 NLN NMNAT3 NOS1 NOX4 NPM2 NPPA NPY NR0B2 NR1D1 NR4A2 NRARP NRCAM NRN1L NRXN1 NSDHL NTN1 NTSR1 NUDT13 NUDT5 NXNL1 OASL OBSL1 ODAD2 OLFM1 ORC2 ORC3 ORMDL3 OSGIN1 OSR1 OSTN OTOA OTOP2 OTUD7B OVOL2 P2RX4 P2RY14 P2RY2 P2RY6 PACSIN1 PAH PALS2 PAQR9 PARP16 PARVB PATJ PAX2 PAX7 PCDH11X PCDHB4 PCP4L1 PCSK1 PDE10A PDE7B PDGFB PDGFC PDK4 PENK PER3 PEX11G PFKFB3 PFKL PGM3 PHACTR1 PHC3 PHLDA2 PHYHIPL PIK3R1 PIK3R3 PIK3R5 PITPNM1 PIWIL1 PKP2 PKP3 PLB1 PLCXD3 PLEK2 PLEKHH1 PLEKHN1 PLP1 PLPP4 PLXNA2 PLXNA4 PM20D2 PMAIP1 POGLUT3 POLR1D PPARGC1B PPM1H PPM1M PPP1R3C PPP1R9A PPP4R4 PRMT2IP PROC PROSER2 PRPH PRR5L PRTG PSAT1 PSCA PTER PTN PTPN13 PTPRF PTPRN PVALB PYCR3 RAB11FIP4 RAB32 RAB36 RAB39A RAD9B RARRES1 RASD1 RASGEF1C RASL10A RASL11A RASSF7 RASSF9 RBBP8NL RBM47 RCAN2 RETREG1 RFLNA RFX2 RFX5 RGCC RGS16 RGS22 RHBDL3 RHOC RHOJ RHOV RHPN2 RIPK4 RNASEL RND2 RNF128 RNF144A RNF186 RNF208 RNF213 ROPN1L ROS1 RPL22L1 RRM2 RSAD2 RSPH1 RSPO2 RWDD3 RXFP1 S100A10 SACK1F SACS SALL1 SALL4 SAP30L SATB2 SAXO1 SCD SCD5 SCEL SCG5 SCN8A SCNN1A SCNN1B SCNN1G SCRIB SCUBE1 SCUBE2 SDK1 SDSL SEMA3B SEMA3F SEMA4G SEMA7A SERPINF2 SFR1 SFRP4 SFXN4 SGK1 SGO1 SH2B2 SH3BGRL2 SH3GLB2 SH3RF2 SHQ1 SHROOM3 SIGIRR SIK3 SKIDA1 SLC12A8 SLC13A2 SLC13A5 SLC14A2 SLC16A2 SLC19A2 SLC1A1 SLC1A3 SLC20A1 SLC24A4 SLC25A33 SLC26A2 SLC26A8 SLC26A9 SLC27A6 SLC28A3 SLC2A11 SLC31A1 SLC34A2 SLC35F1 SLC35F3 SLC38A7 SLC39A8 SLC43A2 SLC45A3 SLC45A4 SLC46A3 SLC4A11 SLC51A SLC5A10 SLC5A8 SLC60A1 SLC6A12 SLC6A14 SLC6A6 SLCO1B1 SLCO4A1 SMAD9 SMIM8 SMOX SMPX SMTN SMTNL2 SNCAIP SNTN SOAT1 SOCS2 SOCS3 SORL1 SOWAHA SOX17 SOX5 SOX8 SPACA9 SPAG16 SPAG17 SPAG6 SPATA7 SPDEF SPHKAP SPINK5 SPINK7 SPINT1 SPIRE2 SPMIP2 SPP1 SPRY3 SPRY4 SPSB2 SPTBN2 SPTSSB SQLE SREBF1 SS18L1 SSTR5 ST14 ST6GALNAC1 STAC STEAP4 STK32C STMN2 STON1 STS STUM STX19 STXBP4 STXBP5L SULT1B1 SV2A SYNC SYNDIG1L SYNE3 TACR1 TBX20 TBX21 TBX3 TCERG1L TCF15 TCFL5 TECR TEK TEN1 TET2 TFCP2L1 TIGD5 TIMP4 TIPARP TIPE3 TLCD3A TMC5 TMCC3 TMEM106B TMEM125 TMEM130 TMEM132C TMEM154 TMEM177 TMEM260 TMEM37 TMEM43 TMEM59L TMEM79 TMEM81 TMPRSS2 TMT1A TNC TNFAIP6 TNFRSF13C TNFRSF19 TNIP3 TOGARAM2 TOM1L1 TOR4A TPCN2 TPPP3 TRAF4 TRANK1 TRIM36 TRIM9 TSGA10 TSPAN1 TTC24 TTC32 TTPA TTR TUBA1C TUBAL3 TUFT1 UACA UCHL1 UCP3 UGGT2 ULK1 UNC13C UNC79 UNG USH1C USP18 USP35 USP49 VANGL2 VILL VIPR1 VKORC1 VNN2 VPS13C VRTN VSIG1 VSNL1 VWA3A WDR41 WDR54 WFDC2 WNK2 WNT2 WNT2B WNT5A WNT9A XK XPNPEP2 XRCC4 ZBTB32 ZBTB7C ZC3HAV1 ZFP36L2

Column: mmc9.xlsx-Sheet1-Node1
Genes (75): ACSBG1 ACSBG2 ACSF3 ADH1C ALDOB APOA1 ATP2B2 AVPR1A BAMBI BDKRB1 CACNA1G CACNG7 CADM1 CDH1 CDH3 CHAC1 CLDN1 CLDN10 CPT1A CTNND2 CXCR4 CYP24A1 CYSLTR1 DHCR24 ELOVL1 ENAH EZR FABP1 FBN1 FGF1 FGF4 FGFR2 FGFR3 FLAD1 FOLR1 FOS FOXG1 FOXO1 FST GADD45B GCLC GREM1 GRIN2C GSTK1 HKDC1 HSD17B12 HSD17B7 HSPA2 HSPA8 IBSP ID1 ID2 IL1R1 IL1RAP ITGA11 ITGB4 LGR5 LPAR2 LSS MMP7 MYC NRG1 NSDHL P2RX4 PDGFB PDGFC PFKL PIK3R1 PIK3R3 RSPO2 SCD SFRP4 SOAT1 SOCS2 VANGL2

Column: mmc9.xlsx-Sheet1-Node2
Genes (82): ACSBG2 ACSF3 APOA1 CACNG7 CDH3 CLDN1 CLDN10 CLDN3 CPT1A CTNND2 CYP24A1 CYSLTR2 DHCR24 ELOVL1 ENAH EZR FABP1 FGFR2 FGFR3 FLAD1 FOLR1 FOS FST GREM1 GREM2 GSTT1 HKDC1 HSD17B12 HSD17B7 HSPA2 HSPA8 ID2 ID3 IL1RAP ITGA11 ITGB4 ITPR2 LAMA1 LAP3 LIMK2 LPAR2 LPAR4 LSS MAP3K4 MAP3K8 MINPP1 MMP1 MMP7 MYC MYLK NOS1 NRCAM NRG1 NSDHL PDGFB PDGFC PFKL PGM3 PIK3R1 PIK3R3 PTPRF RSPO2 SCD SH3GLB2 SLC27A6 SMAD9 SOAT1 SOCS2 SOCS3 SPP1 SQLE SREBF1 TACR1 TECR TEK TNC TPCN2 VANGL2 WNT2 WNT2B WNT5A WNT9A

Column: mmc10.xlsx-Sheet1-name; mmc10.xlsx-Sheet1-shared_name
Genes (14): CDH1 CDH3 DHCR24 FGF1 FGFR2 FGFR3 HSD17B12 HSD17B7 ITGB4 MYC NSDHL PIK3R1 PIK3R3 SQLE
